Paper: PMC2978354
Gene lists read by software from the paper's tables and supplementary files (Rummagene). Names were converted to human gene symbols, whatever the organism studied; row order is not kept.

Column: supp_gkq575_SUPPLEMENTARY_TABLES.xls-TABLE_S15-Unnamed_5
Caption: Supplementary Data
Genes (58): AK2, ALDH9A1, ARHGAP29, ARPC1B, ATP6V0E1, CAV1, CD164, CDC14B, CDCA7, CDKN1C, CERS2, CHSY1, CPNE3, CTNND1, CYP1B1, DNAJC1, F11R, G3BP1, GNAI3, GSN, HEBP2, IQGAP1, ITGB1, ITPRID2, KATNA1, MAN2A1, MAPK1IP1L, MDFIC, NFIA, NFIC, NIBAN2, PAPSS2, PGM1, PHF19, PLP2, PTBP1, PTPN12, PTTG1IP, RELA, RYK, SEC11A, SERPINB6, SLC16A1, SLC22A5, SMAD5, SMC1A, SP1, STOM, SWAP70, SYPL1, TEAD1, TJP2, TLN1, TMBIM1, TSC22D4, UHMK1, UHRF1, VAMP3

Column: supp_gkq575_SUPPLEMENTARY_TABLES.xls-TABLE_S15-Unnamed_6
Caption: Supplementary Data
Genes (20): AP2A1, ARHGDIA, ATP2A2, CA12, GPD2, HARS1, PANX1, PEX11B, PISD, PPP3CA, PPP3R1, RAB27B, RBMS1, RTN4, SEC23A, SLC25A22, STRN, TOMM34, TPM3, UBE2V1

Column: supp_gkq575_SUPPLEMENTARY_TABLES.xls-TABLE_S15-Unnamed_7
Caption: Supplementary Data
Genes (7): BLOC1S6, CDC14B, F11R, FBXW11, OSBPL8, RBMS1, TLN1
